Gene lists read by software from the paper's tables and supplementary files (Rummagene). Names were converted to human gene symbols, whatever the organism studied; row order is not kept.

Genes (1500): WDR25 NEXN CDCA8 TRIM38 TMEM170A TRNT1 FGR MAFG STX1A ZCCHC10 BIRC2 IL16 UNK BBX ODF2L ATP5MG MARS2 AKAP8L FBXO33 RHOH ZNF692 ALKBH5 TMX1 RSAD2 STAT3 MKRN1 NRBP1 SESN3 IRF4 RCC1 TIA1 MNDA TMEM260 VPS26B OAS2 UQCC4 PTPN1 CIPC JPT2 ZNF318 ALDH1A2 ANKRD52 TESK1 DEDD2 ANGEL1 MKNK1 CCDC71L SNIP1 IRF1 SREBF2 ALDH1B1 C10orf95 DMXL1 FMNL3 ZBTB32 BBS7 ENY2 MTMR6 KDM6B HTATSF1 FBXO39 CD38 OPA3 CMPK2 TSLIG3A MOB3A TTC9 RNF213 PRMT2 BTG1 PTPRO MTMR3 DAPP1 ATP6AP1 LRRC8A SACK1G PTDSS1 HELB MT2A XIAP GPN2 NCEH1 THAP11 NT5C3A REEP4 TOR3A USP40 ZNF518B NCOA7 ACOT13 RCOR3 PAWR SLC7A6OS RNASEH2B XRN1 QPCTL PGP PNRC2 PGAP1 CCNT2 CD69 ELOVL1 TMEM106B INPPL1 PPP1R9B RNF149 RANBP10 TLR10 CFAP157 PABIR3 GRAMD1A CILK1 PRKAG2 CEP97 DPH1 CCND2 MAF1 RUFY4 CCNL1 CD47 ENDOD1 CHPF2 UNKL RPS6KC1 TMEM248 NDUFAF1 ATXN1L APOL1 ZSWIM4 CDC27 PLK1 DCK NDUFA9 LY6E SCO1 PHF12 ZNF668 SBNO2 ETV6 HSPA12B SLC1A5 SNX27 RBM22 ARLN KCNA3 TBK1 HIF1A UIMC1 SYNE3 SLC39A10 TPRA1 ZNF75D PARP11 C21orf91 CERKL SCARB1 POLR3H NMNAT1 GEMIN2 SP110 RPS6KA1 NEURL3 AURKA SRGAP2B TAB3 POLR3D DUSP5 CYLD NUP160 AGFG1 RPAP3 KPNA5 FAM8A1 RPF1 RTCB PLEKHB2 KDM4B INSR EXOC6 C17orf67 CSTF3 MYH3 PIGS TNKS2 RAB29 EDEM3 IFI35 IFI44L RNASEL DTX3L RPUSD3 MADD TMEM39B PRKD2 POLR1C C6orf62 IFIT1 RTL10 IP6K2 SOX4 FBXW7 TRAPPC6B IDH3A DGCR6 KRR1 KDM8 PER1 PLAAT2 SAMD9 GTF2E2 SCLT1 B3GNT2 NRDC LPCAT4 THRAP3 C19orf47 CCDC106 AXIN1 STAT1 USP33 ADPRM XRCC4 ACSBG1 NFRKB ZNF48 LGALS9 CTDSP1 GEMIN4 MANEA NUCB1 NUDCD2 PLAAT4 BLZF1 TUBB BRPF1 TCEANC2 PRADC1 HNRNPH2 PARP8 MMS19 C5orf22 DUSP7 HGF RAB8B NAB2 SLC1A4 NDC80 ZNF430 PRKRIP1 AIM2 MFNG TMEM222 MRPS27 PARP10 SAYSD1 APOL2 NAMPT FAM117B STX12 SRP54 C1GALT1C1 SPHK1 PTPRA ATP5MK NFATC2IP NLE1 TMEM214 GRID2IP PAQR7 SARAF C2CD2L CS IKBIP USP25 SH3BGRL NDC1 CCDC86 SDE2 IFT25 IRF8 OASL RBM43 MORC3 TRIM26 TIMM50 BTN1A1 TMUB2 WNT16 CDC73 MAP3K6 CBFA2T3 DNAJC21 ZNF518A RAB3GAP1 UBE2M ANP32E ST6GALNAC4 USP18 TERF2 ANKIB1 RICTOR SASH3 POU2F2 CYC1 LAMTOR1 WDFY1 ZYX SMCHD1 DNAJC13 STOM RNF20 TINF2 CSNK1G2 CLK3 SLC25A25 HDX UBL4A SPATA13 MRPL33 ABHD6 TSC22D2 RCC2 YTHDF1 HIRA PNPLA2 ZUP1 SLC35A5 EPN1 NDUFB4 FBXO7 RALB STK35 GIN1 CYB5R4 ARL5B CGAS HCLS1 RESF1 AMPD2 MVP BCL2L13 FAM135A WDR64 DENND6B GRIPAP1 CDKN2D CMTR1 SLC30A1 BAZ1A RAB11A EDC3 BCL2L14 RCOR1 VPS29 TENT5A TMEM50A ARID4B SYK TIMMDC1 AFMID SLC10A3 L3MBTL3 PARP9 SH2D3C BROX GTF3C2 SYN2 HELZ2 ARHGAP27 DIPK1A TMEM87B HLA-F DNAJB6 TNNC1 MAK MAN1A1 SNX5 CPSF3 ZNF575 CSRNP1 NECAP1 KAT2B SUZ12 SLC37A3 TMEM62 YEATS2 PTMS POGK AMFR VAC14 UBE2V2 KCTD7 ABI3 CHRNA6 SYNE1 MRPL32 TRA2A SLC39A13 SDHA TRIB1 ICE1 CEP162 SLC25A28 MAGOHB CRTC2 AGAP3 KLHL15 CLEC2B MTX3 PGGT1B CUL2 ELL2 CNDP2 SPATA1 DGAT2 TUSC2 EIF2B2 TRIM5 KLHL25 NEK6 ZMYND8 KHDRBS1 SLC35F2 PSMB8 HGS HNRNPA1 ATXN2L ARF4 GBP5 SLFN12L CLSPN SCAPER ARL6IP6 AMPD3 INTS12 SNRNP40 RAB43 TLK2 ZNF277 CD164 DCLRE1C STAG1 HK1 PDP1 SCML4 HERC5 MRGPRX2 SLC25A38 HMGXB3 SLAMF1 ZNF174 DLAT GRIP1 CHST12 EXTL2 LAMP3 MMAA PAIP1 CHST10 CRTC3 TTC39B NUDCD1 MPHOSPH8 RASSF7 C3AR1 NHP2 MOV10 RAB2A ERCC8 OTUB1 MT1X RAB3A TADA3 DRAP1 RNF145 EPSTI1 KLHL18 ZFP64 XPO7 POLM NOP2 MID1IP1 AKAP8 TXNL4B ILDR1 SIPA1 IRF5 DOK3 TDRD7 FBRS RITA1 SMARCA5 ELF4 COASY RBMXL1 AKAP3 RP2 RBBP6 RNF166 GMFB NOD1 GTF3C4 SETX DOCK8 POLR3E SOCS1 COLGALT1 KYAT1 TICRR RNF138 HNRNPH3 BLNK MMGT1 CRIP3 CDC26 MRFAP1 HSF1 OVOL3 ZBP1 SLC12A2 RPS25 NIPA2 SLC38A12 SEMA4B MT1G ANKRD13C PTCH1 UBA7 CIMAP1B PCMTD1 VASP AGAP2 RXRA NAB1 ZC3H6 IL1RN ZBTB33 SLC19A1 CEP295 TRIM8 CNNM2 CCDC102B MOGS PRKACA TCTA C1GALT1 CD22 MIER1 NCDN NASP WDR77 PGPEP1 UBR4 MLKL APOL3 TROAP FHL3 LAG3 MFN1 LNPEP TAP1 DGKE PANK2 GBP4 THTPA TOR1B IRF7 EVL ATG3 PPAN MTERF4 PLA2G6 XAF1 DNAJB4 MITD1 MVB12A KCTD18 DNAJC4 ZNF710 CYP2J2 PPARGC1B SNAPC4 SIX5 ZNF335 TGDS RSAD1 MT1M LACTB CISH MRPL49 LRRC47 ARHGEF3 MARCHF6 MAFF MSTO1 P4HTM TASL TNFAIP8 SREBF1 SLC71A1 ABHD13 IL6 EFR3A WDR86 ZNF407 POFUT3 TRA2B SIDT1 ESYT1 DNAH8 POLR2E NSUN6 TIPARP IFITM3 DDX59 TRMT1L SWT1 SFT2D2 SHISA5 LGALS3BP ZMIZ2 RIPK1 BIRC3 DTNB PRRC2A SETDB2 ICOSLG CCDC90B EIF2AK2 NFAT5 WBP4 TWNK AKT2 AFF1 MRPL17 CSDE1 RBM14 SCYL3 TRIM25 SLC38A5 FOXJ2 BTN3A3 SUV39H1 FANK1 TARDBP TMEM123 TNNI1 SNAPC2 KIAA1549L SCAP TUBA4A PSME1 ELF1 ELOVL5 MRPL1 SNX6 PHRF1 SPOP E2F2 PELI1 SSR3 C4orf33 GALNT3 APOL6 TECPR2 IVNS1ABP PRDM1 GTF2A1 SLCO4A1 JADE1 PLSCR4 ZBTB40 STK24 RNF41 CCSER2 WASHC4 CEBPB ACO1 WARS1 PRPS2 PLEKHG7 CHMP5 SOD2 HNRNPA2B1 UBXN7 NF1 FAM117A SGMS1 PPIB DNAAF2 WSB1 PSMA4 STAG2 JUNB CCNF ZNF416 TARS2 TMEM187 ING4 SHFL ZC3HAV1 FAM53C HNRNPF RERE CREBRF NANP UBALD1 SP140 BST2 DOT1L NAA40 PMS2 PIK3C2B SLC19A2 ARHGEF6 TBCEL TRIM22 LAMP2 SPN TNFSF13B TM2D2 TLE3 VKORC1L1 TREX1 CPEB2 LRRC3 CIRSR ACAA1 MIA3 ZNF267 ORAI3 ZNF619 YTHDC2 STK38L TBC1D10A CARNMT1 TMEM154 MASTL ZNF443 ZNF574 TIGD5 CXXC5 SRSF7 HIC2 FMR1 GPM6B DDX60L CASP8 TENT4A TRIM56 GNL1 ZNF101 KCNA2 CD2AP PARP12 MAGT1 CXCL11 SETD2 TCF20 MEF2D SF1 SECISBP2L NLRC5 FASTKD4 ERMN ATOSB GADD45B CDK5R1 FZR1 CASP4 SUMO1 RHOBTB2 IP6K1 UBQLN2 GBP2 MAT2A C4orf46 TMEM140 BRCA2 LMNB1 LRRC8D ZNF346 FBXO22 SAMD9L RBM45 MICA CGGBP1 DEGS1 OTUD4 ZBTB43 PARP4 PAQR8 DLL1 OS9 UBE2H OFD1 SIGLEC14 GSDMD MINDY2 LIME1 MAML1 BPGM GBP7 MRPS18C RNF24 TRAF2 MYBBP1A SH3GLB1 SOCS3 CAMSAP2 RGS14 RRAGC YIPF3 LETM1 ZNRF2 PATL2 CLN8 TOR1AIP1 NBN MIEF1 MON1B ATXN7 DBF4B ATP13A1 DHX35 BFAR DMTF1 FBXO10 LAP3 TAF5L CASP3 TUBGCP4 TTC38 ZNF552 QSER1 MNT DGLUCY LDLR AUP1 CFLAR DCAF5 CCP110 KIF20A RTP4 SPATS2L ADAR TLCD3A ZBTB7B PGAM5 JKAMP LINS1 LEMD3 SP100 FGL2 TEX10 RNF44 AIDA MMUT APOBEC3F TBC1D25 KYAT3 ZCCHC2 GPR162 IFI16 USP28 ALG3 IL4R ATP5PO TYMP RTCA SUSD3 TSC1 GTPBP1 ADRB2 ENTPD5 ZNF766 FANCM ZNF92 ATP6V1H TTLL4 SYVN1 GFM1 CARD16 DHX58 CALCOCO2 WNT5B STT3B ADAM9 ALPK1 IRF9 TBX19 FAM76B PSMA2 MAX ZC3H7B U2SURP ZNF526 TRIM21 PHF11 FBXO41 CNP HSCB ZNF142 RNF19B GGPS1 SS18L1 HMGN3 SMU1 FAM174C MOB1A SURF4 KRIT1 C19orf53 IFI27 BLOC1S3 RDH14 EEIG1 IRF2BPL RALGDS PTBP3 ARAP2 APOBEC3G MAST3 AZI2 COPS7B KRTAP5-8 HSF2 ETNK1 SMG7 CLTC ZC2HC1B TIGD1 OTOGL IMP3 FADS1 RBM11 RNASEK IFIT3 DERL1 VSIG10L GBP1 ZBTB41 PPAT PI4K2B ASAH2B TCAF2 HSDL2 SPI1 TAFA2 S1PR1 PPM1K PSMD9 OAS1 ZNFX1 E2F4 KIF18B GCNT1 KARS1 ZNF672 STX6 IFIT5 CCR4 IFIT2 TIPIN SPTLC2 CARD8 CUL5 RNF144B SYT15 TRAF3 NFKBIE CHSY1 BAHD1 MX1 SLC39A3 ANXA2R KLLN YME1L1 TIPE1 SGPP2 TRADD AMBRA1 VCPIP1 PPM1D DYRK2 TPP2 ADSS2 USP42 LARP1 MYL12A LRRCC1 DRC3 CCR1 HSPA1L CNN2 TRAM1 LDB1 ARHGEF39 STX17 UTP25 IRF2 SAT1 TRIP12 JAK3 ZNF697 TOB2 HERC6 TGS1 GCH1 HSP90AA1 IRS1 OAS3 ELK4 MTM1 HNRNPA0 GEN1 SLC61A1 PNPLA8 RDX HSH2D PRR12 USP9X ATL3 GAPVD1 CDCA3 USP21 RHOG PNPT1 RASSF2 SLC31A1 PSEN1 GTSE1 TRIM14 KIAA0753 RGL1 TCF4 UBP1 RBM7 TNPO2 IL21R PPIF WDR62 PDXK IFITM1 ADO MOB3C PHACTR4 UBXN2A GIT1 ANXA5 CUL4B TRIM44 NFE2L3 PRRT2 ATP6V1B2 TANK TLR7 UBR2 TSPAN5 BTG3 FHDC1 LIMD2 TPST2 NEDD1 NDUFC1 SLC35A2 HSPA4L ZMIZ1 ECPAS MAP3K3 BAK1 THAP6 PELO ARMC6 ATR MX2 PRMT7 THAP3 MYCBP2 YIPF2 ABCB6 ZFYVE26 LSM3 TIMD4 KIAA0040 ZNF197 SEPTIN4 ZNF107 PPFIBP2 WDR82 EXOSC9 TMEM250 TBC1D10B GPR180 GMPR CERK RAI1 FERMT3 MT1H PTPN2 ZNF841 RIF1 PMAIP1 ELK1 RSBN1L KBTBD2 NRF1 WDR33 MYD88 PDE4A TMED5 BATF2 GPBP1 UCK2 NFYB DDX6 CNTRL GOLPH3 ANKRD54 MICB NTNG2 HAUS3 HDAC6 TNFSF10 GTF2B GSTK1 SMTNL1 TM9SF2 TLE4 TET1 CHORDC1 RPL6 ITGA4 DNAJB2 IFIT1B CACNB1 UBN1 TMEM263 GATAD2B ADAM17 CHD8 SCAMP2 DROSHA PPP1R3B DPAGT1 MFHAS1 CD52 TRAFD1 KHDC4 SCARB2 E2F8 OXR1 ARRB2 FEZ2 ERMARD ASPHD2 RPRD1B PER2 RPP14 N4BP2L2 RFX1 OMA1 EMC2 ATP5MC1 CNST WDCP ANKFY1 NIFK DYNC1H1 FPGS ARMC8 IFIH1 TNK2 HDAC5 LEAP2 IFI6 MRPS22 LCMT1 NAPA TRIP11 COX5A TMPO TGFBRAP1 PML TFAP4 RETREG2 POGZ DENND4A RIGI MPZL3 KPNA3 UBE2L6 CYTIP MRPL44 RNF19A N4BP2L1 ASB7 SLC29A1 IL10 TMEM126B TMEM138 CASP7 SUB1 IL1RAP PRCC CDCP1 TMEM106A CNOT9 HYCC1 ZFYVE16 FIG4 P2RY11 CCDC117 SH3GL1 PSMB9 FHOD1 URB2 NMI SPG11 ZNF646 TMEM127 IL27RA DNPEP CREM SUDS3 DYNLT1 DENND11 ABCD1 KDM4D ZBTB42 ZDHHC21 TET3 RBCK1 TAP2 ADIPOR2 RBM3 MVK GPR135 FAM13B DUSP10 AVPR2 FAM53B STAT2 RAD9A C11orf68 B4GALT5 PSME2 PCGF5 BAG1 PTEN UTP4 TOP1 WIZ TSPAN33 TTC17 MELK SIK1 ZC3H4 B4GALT4 POGLUT3 VPS18 APPL1 FBXO46 SSR1 TAPBP GIMAP2 JAK2 QKI ARID5A PLEKHG2 VAMP2 INTS11 LRRC14 OGFR PARP14 UBAC1 SAMD4A TEF C6orf141 SSH1 PSMB10 ZNF584 ATG16L1 NKIRAS2 EVI2A ZNF273 MAP2K7 MYOF DIP2B SUSD6 MXD4 RMDN1 FAM76A HSPA1B ATP5MC3 RSPRY1 PXK ZNF398 KRCC1 DOK1 ISG20 ARID1A NSD1 MAP3K9 NUP58 ADNP GXYLT1 KIAA2013 DOP1A USP36 USPL1 TTYH3 BATF IL15RA TMEM65 PRRT1 CCDC82 GRAMD2B HSPA13 MOSPD3 G3BP1 MCL1 MUC1 RNF40 CDC5L GTF2F1 MED22 ZNF224 DTNBP1 SEC61A1 GRAP ZBTB18 RBM4B TRANK1 LMAN1 GTPBP2 MRFAP1L1 ADCY6 PKN2 GLS FLVCR1 NUB1 STX16 FRRS1 NAA25 RPUSD1 HYAL1 FIS1 NCAPH SAMHD1 PDGFRL BRWD3 CDC42SE2 RARG FAM111A MED25 SPATA2L FGD2 NR4A1 RFK TSC22D4 ADPRS EXOC2 RPS24 KPNB1 NXT2 C1orf74 SMPD3 CWC15 BTAF1 PPP2R2A KLF6 L3HYPDH ISG15 USP22 LPIN2 CACNA1A METTL4 USP15 ACTR3 UGP2 POLR1E SP140L CHRNB1 STAU1 IGFBP4 OARD1 PHF23 LIMD1 IFI44 ATF3 CYREN DNAJA1 RPL7L1 PAPSS1 SYPL1 EBAG9 EHD4 STAP1 NOTCH1 ZNG1B FAM78A CD320 CCDC77 DDX60 RBM18 BMAL2 GPR141 UBAP1 CDKL1 MECP2 PLSCR1 PPM1J FBXO6 GPD2 WIPF1 PAX5 SERPING1 ATP5MF ARL2 MTMR12 INAFM2 P3H1 PWWP2A ITGB1BP2 GRK6 SLC2A12 FAM177A1 PPP2R5D WDR91 AKAP1 TRIM69 HAPLN3 SCAMP1 RNF31 CAST BCL6 OSM CCDC9 SMO GPSM3 CDK17 SOBP COX6C PSMA6 UNC93B1 RFX5 EXOSC4 UBE2O EDC4 COQ10B MAP4K2 ABI3BP NABP1 ZNF620 TLDC2 KDSR ZZEF1 SPTY2D1 CASP10 CLCN6 MTFR1L ATG9A MYH7 ENPP2 TNIP1 RIPK3 FKBP5 CSNK1G1 ZNF616 HESX1 TMC8 STIMATE SLFN5 PPA1 DEK DNAJA2 CPAP SLC4A1AP UBFD1 TMEM115 ZNF160 ZRSR2 ERCC6L2 ZNF19 SURF6 TENT2 OPTN SEC24A LRSAM1 KIF2C GTF3C3 INPP1 ATG4D INF2 MRTFA DHX15 TOLLIP N4BP1 PPARD
Column: JEM_20220094_TableS1.xls-P3_IFNvsNS_FDR0_05_ann-Unnamed_1

Genes (2165): ARL6IP6 FAM53C VRK3 MCAT ZMYND8 MFNG SEC23IP CCNL1 MED26 PARP14 IFIT2 MBP FHL3 TBX21 NLRP3 CSDE1 TIPE2 WDR3 ATP6V0C SLC39A3 ZNF655 HS6ST1 NXT1 SP140L PPP2R2A SUV39H2 TASL ELL TIPE1 UBE2D1 TENT2 GPRC5C COLGALT1 TRMT44 FOXO1 GBP2 RPUSD1 HES1 AP4B1 WDR74 UTP18 TBC1D23 PBX2 CALD1 IDNK TPRN THAP3 FBXO41 ZNF174 RNF144B PRKAR2B TRIM8 EXOSC9 SCLT1 SEC24A TIMD4 RNF138 IFT70B DIPK1A HESX1 IRF2BP2 PPM1D PLEKHA4 MIA2 VKORC1L1 SOCS1 GMCL1 FAM76A PNO1 HAPLN3 TAP2 COASY KLHL24 STAMBPL1 C1QTNF6 ATP1A1 APOL1 SMTNL1 CLEC16A GEMIN4 ZNF552 HCFC1 SQSTM1 CCNI MOAP1 GCNT1 PPHLN1 CEP162 RIF1 TIPARP MAN1A1 HINFP SNAPIN STIMATE PAQR8 UBE2O ELF4 CFLAR TRIB3 PIEZO1 PPFIBP2 LGALS8 HLA-F MAP4 FGL2 NEU3 FAM13B AKAP3 NKIRAS2 E2F7 ERMAP ELOA SIX1 SCYL3 CYLD TMEM50A DAPP1 JAK2 APOBEC3F TDP1 HERPUD1 CHST7 ZNF124 USP28 SLC1A4 RAD9A NRROS CEP97 BCL6 TADA1 ODF2L CNPY3 TMEM87B SMNDC1 C4B TAPBP WDR20 RCOR1 SPATA32 CDYL TRA2B ARID3B BRD3 GUCD1 SIX5 NAA50 GTF2A1 LDLRAP1 MAGT1 SYNE1 TMEM43 CASP8 SLC9B2 DCAF5 RAD54B CARS1 PRDM1 IDH3A RBCK1 ZNF668 NIPA1 HELB QPCTL ERF NAPA MED15 DOCK2 KRCC1 ZNF485 SRGAP2B CHST14 TTC38 DEDD2 NDC80 BAG5 SYN2 MAP2K4 WDR5 GTF3C3 NUFIP1 SACK1G WDFY2 HLA-A ARID5A MTFR1 STX12 AKTIP MINDY2 TNFSF10 CPNE6 ZNFX1 ZDHHC13 C4A PI4KB FBXL17 CCND2 MYL12A DUSP6 RRP8 MTBP IFRD2 ORAI2 POLR3H BAG2 OFD1 AP3M2 GPBP1 B4GALT6 TCF4 USP9X LPCAT1 CCR4 ACAN MAP3K1 ALDH3B2 PAX5 TAF8 DRAM1 NCOA5 PDCD2L GBP7 FGR TEX10 SLC19A1 PFAS FOSL2 SHOC2 TRAF2 NT5C1B B4GALT5 DDX18 RSPRY1 CCSER2 ARMC8 PRKAG2 PTPRC TMEM62 NRBP1 ABHD8 XCR1 NOL11 LRRC8D AFF1 TOR1AIP1 ZFP69B BIRC2 ZMYND19 ARPC5 ZBTB1 UBE2L6 KYAT3 ASPHD2 TMX1 UBE2B DISP1 RITA1 RAI1 ATP1B1 SPHK1 ARAP2 TRIM21 TDRD7 TBL2 GOPC MFSD2A TNFSF13B TFEB PHF23 R3HDM2 UBE2G1 BTBD10 PLAT TICAM1 PTPN1 ZNF398 ANKIB1 SLC35A5 TBC1D10C ALDH1B1 TOR3A FBXL8 MAK UBL4A ST6GALNAC6 LRRC4C EFR3A CEP104 RAP1B CLIC1 ADCY4 FZR1 OTUD4 GPR84 RBM14 MVP AMBRA1 CALCOCO2 MEX3C TRIM25 PTMS TNFAIP8 SGPP2 TSC22D4 NOTCH1 PLSCR4 AGPAT5 ATL3 C19orf12 CTDSP1 PRPF19 SLC25A36 FBRS CXXC5 TFAP4 FAM217B SMARCAD1 NMD3 B4GALT4 MAMSTR ORC2 DERL1 IL2RG NUDCD1 KIAA0040 ENTPD4 CHD8 PRR12 MARS2 CNPPD1 CCDC51 CASP7 METTL17 SLC35D1 CEACAM1 ELOVL5 TLK2 OTOGL TECPR2 ATF7 NCOA7 TEP1 USP22 TRAPPC2L ZUP1 CD33 CGGBP1 RESF1 ADRB2 NEXMIF AIDA TCEANC LIN52 ZNF92 RFX5 SFT2D2 HAUS3 ERMARD IL15RA ALDH18A1 FIS1 C5orf22 TOP1 PFKFB4 TRAM1 CYP2J2 SLC35A4 GBP1 JUNB STK11 SH3PXD2A TNK2 ZNF507 FBXO33 LAMP3 NIFK PRMT5 CLTC PHLPP2 ITK TOLLIP XIAP XPOT OPA3 TCAIM PCDHGA12 KAT2A ATXN1L LYSMD3 TLR7 TMEM138 WARS1 GCA NKD1 MIA3 TARS2 CAD DOP1A TOX4 CXCL9 SPN NFYC SLC15A2 SDE2 RHOG ZFP1 HSDL2 DHX58 DSE POFUT3 CARD8 CSNK1G1 PELI1 DIP2B PWP2 CHML SEPTIN1 HNRNPA0 GPR141 SBNO2 KIF24 CIPC MKRN1 KRTAP29-1 ZFYVE26 TRMT61A ZNF277 TRIM14 MTAP BRCA2 CDK2 NFAT5 ENPP2 SAMHD1 MEF2C PPP2R5A BBX TENT4A SYNE3 MBNL2 ATP7A RNF38 ATP13A1 RAD9B WDR25 DENND11 JKAMP ZFYVE16 ILDR1 ZNF652 ESRRA SAMD4A MICAL1 TLE3 WDR43 SEMA4D UNK TUBA4A RBM38 BLOC1S4 ATAD3A WDR4 SLC2A12 HERC5 MYCBP2 ACTN4 MEF2D MT1X LINS1 UBE2M EPSTI1 FASTKD4 LY96 GABPA EPM2AIP1 INAFM2 IRF9 NTRK2 IRGQ LYL1 SAP130 ZRSR2 DDX59 GLT8D1 NLE1 ISG15 IMP3 RAB2B DHCR7 DENND4A MNDA CINP FOXK1 CMKLR1 RIPK3 IER5 MRTO4 TCAF2 IFI27 ZFP69 PATZ1 N4BP3 SACM1L GATAD2B IRS1 DRC4 CLIP1 PIF1 TUBB4B PYHIN1 LITAF MMUT CCR1 CCDC107 OGFOD1 DDN ATP2A1 XRN1 HSH2D ARHGEF2 GPCPD1 SWT1 ZNF337 SCAMP3 FAR1 URB2 POGK WDR91 GLCCI1 OASL ZNF207 GABARAPL1 CUL2 SLC31A1 RIPK1 SRSF1 TRAF3 SLC12A2 HDAC5 DCLRE1C RTCB GCLC PAQR3 CARD11 GBP4 OAS3 MTMR3 QTRT2 BRD2 NUCB1 NFKBIE BTLA RELA CLN5 ZBP1 ZNF319 PMS2 SENP3 SLC25A15 OAS1 FAM78A FCHSD2 PMCH INO80D MIOS CERK ZNF518B HSPA4L VHL ADNP DNMBP SLC1A5 MR1 MTMR12 VPS72 ESPNL CYBB LCOR KMT5A DYNLT1 ZNF740 USP33 CLINT1 TM9SF2 NFATC2IP ITPRIPL1 ZBTB42 DOT1L CDC42EP4 PARP10 TMEM126B ANXA2R SUSD3 BUB1 FKBP9 RNF103 POLR2D MYH3 TMEM106A MVB12A YEATS2 RNF19A ISCU DNAJC13 ZC3HAV1L TLDC2 CHST5 BRI3BP AMD1 UBA6 MAST3 ZBTB43 BICDL1 MTMR4 RBM11 SMCO2 SOCS3 RAB14 ZNF175 ABI3 TMEM263 ST6GALNAC4 GID4 ENTR1 TMEM63B CD69 EZH2 ANGPTL2 KLHL21 BST2 TIMMDC1 USP3 PDXK SS18 DMXL1 SPATA13 CARD6 ZNG1B UBIAD1 POLRMT DRAP1 CLASRP ZSCAN4 TMEM120B LGALS9 SECISBP2L DPH1 POLR3A FAM117B NBN HJURP TMEM203 GORASP1 NAB1 VSIG10L MTM1 SNX22 UBR2 ANKMY1 TACC1 ATXN7 AKAP1 NAMPT PLEKHG7 PANK1 TMEM165 TM2D2 GAN FAM8A1 EXOSC2 SLC39A9 HIF1A SPATS2L KRR1 ALKBH2 RGS14 ZDHHC20 CDK17 IGFBP4 METTL9 HERC6 FLVCR1 GTF3C4 SPSB1 USHBP1 CBFA2T3 BROX FAP MARCHF3 ARSB PRICKLE1 TEF KIF13B SLC25A38 SP110 ARF1 ANKRD16 CISD2 TPRA1 TRIM56 TAF5 GPD2 TIA1 AKAP8L FMR1 PLAAT4 XBP1 ARF4 BTN3A3 CIMAP1B MTCL2 BOD1 PCYT2 PEX14 BLOC1S5 ZNF416 DDX23 LMNB1 TMC8 ASB7 SBNO1 ETHE1 GMPR ZFP64 LARP1 LGALS3BP PARP8 SLC7A6OS COG8 CTC1 CDKN2D DNAH1 INSR ENY2 LRRC14 DYRK2 KCNQ4 LRP2BP IRAK4 WDR62 POLR1G COX5A MNT KLF5 GRK6 SURF6 ZNRF2 PIK3C2B HSPA14 KIF3B NFYA N4BP2L2 TMEM140 ZCWPW2 LIMD1 CCDC77 MASTL TBL1XR1 SAR1B ARL2BP FNDC8 IFIT5 YTHDC2 ARID1A DNAJB4 MAP4K2 NIP7 TIPIN CREG1 ABHD16A UBA7 C2orf66 RAB6B DTNB KHDC1 DTX3L UBE2F NRDC BRPF3 APOL6 LRRC47 SRPK1 APOL2 BTG1 SMCHD1 TMEM139 IL27RA VCPKMT KDSR CDC42EP3 ZDHHC17 PGPEP1 KDM4D RHBDD3 WNT5B CAMKK1 TRIM68 ENTPD5 NT5C3A TUSC2 TIMM9 MKNK1 MXD1 PPA1 NOD1 L3MBTL3 SKA1 ANKRD54 SSR3 GNAI3 BMAL2 SUN1 ZBTB39 RPS6KA3 TWNK ZNF521 DHX35 PAXBP1 ICOSLG CRIP3 GPR18 B9D2 CSRNP1 NPAT CCNF ELMO2 MTERF4 CYB5R4 AXIN1 C1GALT1C1 SPPL2A HPDL KLF6 SLC35E3 NFXL1 ZNF584 DHX8 RELCH AZI2 ASPN FAS ARL5B RICTOR IKZF1 GTF2F1 ADAM20 NXF1 NABP1 ARSK SIPA1 ZEB1 DEK KLHL26 TRIM27 RAB9A TMEM37 METTL2A PLD6 CYBC1 PSMA5 IRF4 IL1RN TBC1D12 FERMT3 TFB2M BTF3L4 CCT3 H3-3B DOK1 SDHA FMNL3 IFIT3 CNST HAPSTR1 SNU13 PDCD11 LCORL RIC1 CNR1 TENT5A TXLNA SNRPN CNN2 KCNA2 HLA-E STK31 MYB NFE2L2 CCDC12 SLC23A3 C2CD2L TRADD F2RL3 NR1I3 HK1 NSD1 GATD1 SRP54 HSCB POLR1C GZF1 INPP5F YY2 PPP4R3A SLC9A8 ASH1L UGCG MACC1 WDR86 IL27 ALKBH8 TANK ITPKC GEMIN2 C14orf93 HSP90AA1 THAP6 BATF EXOSC3 SLAMF1 TMOD3 GDI1 FHOD1 GPR161 NTMT1 DPY19L3 DUSP11 BAG1 THRAP3 LRCH3 PPP1R3B ZMIZ1 LRRC37B GBP5 TNPO1 SDHAF1 RIOX2 PPAN TIRAP BIVM ZNF460 PNP ZFTA PNPLA8 ANGEL1 TPP2 AHR ARAF AMOTL2 TSPAN33 SLC30A5 DCAF16 ECE1 RALB CREBRF L3HYPDH MT1G PANX1 TIGD5 KLF16 ZNF672 ZMYM2 LSM2 SYT16 TMEM187 IFT122 YME1L1 CD164 TLCD3A ACO1 PHYKPL ZNF551 FBXO39 UBN1 PRMT2 CHD9 N4BP2L1 DPM2 CDK5R1 SLC60A2 ELF1 SLC7A6 ZC3H7B PAN2 SMARCD1 CNNM2 ATL2 FAM177A1 TESK1 TFEC TRIM5 AIRIM OGFR CD2AP PDIK1L MX2 TSPAN17 SNX1 MAP3K6 PSMB8 MANEA NR4A1 ANP32A RGL1 IL16 BUB1B NCK1 COPRS WNT10A RAB33B TCP11L1 BTG3 POGLUT3 XKR8 AKAP8 GTPBP2 ERCC6L2 SMG1 NR1D1 SLC25A25 DDX31 ZFP36 DHX33 MPHOSPH8 PANK2 HSPA1B EVI2A CCDC9 PROB1 PLSCR1 GSDMD TAF5L GNG5 DDX55 BUB3 ID3 CLDN15 SNX27 FNTA N4BP1 UFSP2 XIRP1 KIAA1217 NARF TMCO1 RAPGEF6 G3BP1 IFI44 ANXA7 LEMD3 UBALD2 VILL ITPKB NUP62 RCC1 CTNNBL1 TP53RK SCARB2 UVRAG PABIR3 CDC25B ERLIN1 SLC10A7 BCL3 USP36 CARD16 POLR1B SLC38A5 SGMS1 HSF2 ZNG1C C5orf24 NEIL2 RALGDS CHD1 AMPD3 MOV10 RTL10 DUSP7 SPI1 TTC14 SSR1 TTC21A ATP5MC1 CUL4B MITD1 FAM76B MEPCE FAM174B TYMP TPRG1L CXCL11 CD274 IL6 OPTN GPR135 PCID2 NOP2 CTBS NUDT4 MED22 SOCS4 GLRX ARID4B RABGGTA ABRAXAS2 MSRB1 DDX60 BTG2 KCTD14 PRKCD ZNF575 PPM1N CD83 TBK1 GPATCH11 CDC27 GCH1 ABHD6 RCSD1 NCK2 TET1 KCNA3 TGFBRAP1 DNPEP TMEM220 SLC19A2 TCTN3 MRPL32 GRAMD2B TCIRG1 PALS2 ZC3HAV1 PYGO2 ZNF107 SLFN5 SETD2 TNFRSF8 POLR3B SLC25A42 TMEM260 THTPA SMPD3 ICE1 GRAP UBALD1 SLC6A16 STX6 NUDT19 CASP3 TNIP1 RCOR3 SIRT1 BLOC1S3 KPNA3 NEURL3 TBC1D8 HGF RNF227 RERE PCF11 PSRC1 GRWD1 KDM4C ADAMTSL4 C4orf33 RCC2 CTDSPL2 TBX19 UBE2Q2 PDP2 NCBP1 ZC3H4 PMAIP1 DNAJB6 E2F2 ZNF430 HSPA1L TMEM65 ELK4 GLOD4 AKT2 TIMM50 NAA40 MYBBP1A CPAP FBXO10 HNRNPH2 CALCOCO1 POU2AF1 TNNT3 RTF1 MAF1 UBP1 UBA2 CTSO XAF1 HM13 CD22 KARS1 POLG2 SBK1 EPB41L2 IFIH1 TMEM108 SF1 RARA CD58 BPGM INPP1 CCR7 PRADC1 SLC2A3 MYH7 WDR77 UEVLD TMEM38A RAB3GAP1 ANLN PPM1J MED13 RNF213 LIME1 AHCTF1 SH2D3C SLFN12L RBP5 FBXO11 SAPCD2 IL10RA DGKE TCEANC2 KRTAP5-8 TOMM20 UBE2J1 SAT1 CCDC88C CWC15 STOM LEMD2 ZNF48 PHF12 ZNF696 PHF8 CISH ATF1 GOT1 ABCB6 IL2RA ATG9A ROCK2 ZNF706 PDP1 PTPN4 USPL1 MAPK8IP2 CBLN3 SCARB1 ZBTB33 ALPK1 GEMIN5 YPEL5 AMPD2 RPP25 TESK2 GFOD1 AGO1 ESYT1 RASSF10 CACNA1A STARD7 FBXO7 ZNF189 PSMA4 KLHL15 BICD2 AIM2 VMP1 CERT1 APOL4 TTC39B SLCO5A1 HEATR5B HSPA13 RUNX3 GNL1 FAM135A RNF145 ZSWIM4 WDR12 CXXC4 BBLN IFI35 TSEN54 EEF2KMT RBMX TRIM65 TSPAN14 CHPF2 MOB3A ZHX2 KMT5C PAIP1 SIAE CD37 QSOX2 ADAR LACTB XRN2 USP15 NFYB SNRNP27 TTBK2 ZNF619 FAM111A STN1 RTP4 CASP10 CSNK1G2 METTL4 ZSCAN12 JMY CPT1B ZNF440 MED21 MXD4 XYLT2 SUPV3L1 SS18L1 MAFF TARS3 RBM22 EWSR1 PAK1IP1 RHOV PPAT EXOC2 TUBGCP4 SH3GLB1 STIMATE-MUSTN1 ABCC11 NDUFS4 SUPT5H ECPAS TTLL4 ABHD18 NECAP1 MOB3C CPEB2 C6orf141 ETF1 TAGLN2 ADIPOR2 BET1 PRSS27 NEK6 MAP3K8 RAB29 PI4K2A SLC37A3 MIER3 RDH13 PHIP RPP14 DBF4B TRIP12 UBXN2A RRP1 PTPRA PEX12 RDH14 PTPRO MYO1C P2RY11 PIP5K1A DNMT1 ACP3 FHDC1 C3AR1 PDGFRL RPUSD2 SLC5A10 RIPOR3 SOBP ZBTB32 SLC17A9 PKN2 TMEM217 ATP6V1B2 WDR81 MAD2L1 PEX5L DMTF1 TRANK1 DHX16 TTC17 SLC10A3 ZNF841 MAT2B GBF1 MLEC TCF20 SPATA2L MOGS CNDP2 RXRA SNX6 HSD11B1 GRIPAP1 STK35 POPDC2 GPR15 PSMA2 SKIDA1 CHM TNKS2 OARD1 LRRC3 MAP2K7 TRA2A RHOBTB2 BFAR PRKD2 ANKFY1 BMF SLC37A1 IRF5 EIF2AK2 PPIF SNX7 PSD4 HNF4G UBE4B DOK3 FAM117A PLEC C11orf68 PARP4 UBE2D3 TARDBP CHMP2B ATAD2B CRTC3 BET1L MAP3K3 JPT2 GIMAP2 WIPF1 ETV6 CHST10 BRWD1 DHX38 SCML4 PIM2 HELZ2 TRMT1L TP53BP2 KCNJ10 VCPIP1 FAM53B RFC3 TRIM26 DBP S100PBP EAF2 PGLYRP4 DDX6 RAB8B OS9 TGIF2 PPP1R9B C4orf46 REXO4 RPF2 THAP11 NLRC5 ACSBG1 ZEB2 TAFA2 POLR3E CLIP2 MRFAP1 STARD8 EPN2 TRMT2A IFI6 FBXO30 DCTPP1 CLPX NOP16 BLK KPNA5 ZNF710 ARL13B LPIN2 P4HTM INTS12 ZNF197 CTTNBP2 FLNB BCL2L13 CAST MCEE OXCT1 CREM KIF21B ECE2 CETP JUN PPM1B BOLL GSTK1 RNF121 RMND5A TOMM40 KIAA0753 STX16 CPOX IL21R RAB5C TIMM13 STK24 SYVN1 ARID4A RSAD2 KIAA0930 ZNF324B QSER1 ELAVL1 TMEM216 DROSHA EMC2 MLX ARRDC2 PGP SNX9 CYREN KMT5B PIKFYVE RPS6KC1 USP42 TRIM69 CES2 FGD6 KIAA2013 CHKA JMJD1C SETDB2 YAF2 HNRNPF ZNF101 USP14 PWWP2A ZBTB9 PML RHOH PHACTR4 ZNF587 TIMM8A MDFIC TM9SF1 LRRC58 GYS1 PTPN2 GRK4 LCP2 RLIG1 SLC39A8 DGLUCY FIG4 NDUFA9 TSC22D2 HIC1 PP2D1 PNRC2 CREB3L3 PGAP1 ST3GAL2 UPF1 CNP EGR3 SREBF1 PLS1 RRS1 STAP1 NAGA PTCH1 GPR180 SLC30A1 ZBTB18 KDM2B ATG16L1 GAPVD1 APOBEC3G NUB1 B3GNT2 IRF8 TRIM38 BCS1L MUC1 MPEG1 TMF1 SERPINB1 NFKBIA OTUD5 BCL2L14 MORC3 FBXL18 ATP6V1H ASCC2 P2RY1 ATP6V0D1 CHRNA6 SYPL1 ICMT MLKL C6orf62 TMEM170A CMTR1 PTPRU NR2C2AP IRF2 ALKBH4 NAA25 XRCC4 KDM6B CAMSAP2 C21orf91 FADS1 C16orf54 ZCCHC10 OVOL3 PPM1K WDFY1 NREP KIF22 FKBP5 GIT2 ACTR5 BAZ1A FAM216A TINF2 SMU1 ALDOA CUL5 AFG2A EDEM3 SEC62 SUDS3 BAK1 PCNX1 CYTH3 UNC93B1 DEGS1 MRPL1 ARHGEF3 GIT1 PYCR3 ADAM11 GTPBP1 CMPK2 STAT3 PUS1 DCAF17 STAU1 PER1 REV3L ARHGAP27 SERPING1 ENDOU RBM45 ENDOD1 ATP13A3 JADE1 DCK ZNF692 CEP295 DBF4 CACNB1 SURF4 GIGYF1 ZNF620 SSH2 PNPT1 BRD3OS ZNF697 BMP2K APOL3 CEP250 TRMT11 ZNF581 NLRP1 RIN2 PBLD SIDT1 RIGI MT1M DNAJA2 EHD4 SLC20A1 SEPTIN4 MTX3 SMARCA5 CHRNB1 TNRC18 PLAU XPO1 NUP160 KBTBD6 CXCL10 PAPPA STX11 CDC37L1 ID1 ZNF587B SHISA5 SLC25A28 HUWE1 LAG3 SCAPER PLEKHH3 CHMP5 SLC39A1 VASP IFIT1B PTEN SOS2 C1GALT1 EMP3 SAMD9 CDC42SE2 EPC2 IRF7 SSH1 DNAJB2 LAP3 PRPSAP2 SFMBT2 RRAGC AMFR RBM43 IL10 NIPA2 SPOUT1 EVL UMPS RRP1B TPST2 DTNBP1 SP140 WNT7B CDV3 ARLN TAF1B DLG2 UBE2H PTBP3 MDGA1 TRAF3IP3 AGAP3 SPATA1 TMUB2 RNF152 TATDN3 SETX PRMT7 MMAA ILK AKAP5 UBR4 SPMIP4 VPS18 SLC39A10 SLC71A1 SETDB1 NEXN ZFAT FBXO6 CSTF3 RBM15 RBM7 LAMP2 BTAF1 SUSD6 USP51 CGAS OXR1 MBTD1 COQ10B ANKS1A RBBP6 IRAK1 BRMS1L GOT2 IFIT1 RP2 S1PR1 CTSH LIMK1 TSPAN5 RPS6KA1 MYD88 DNAJA1 PARP11 TYSND1 FRAT2 FSD1L GFER IFI16 SP100 BTN3A1 SLC39A14 KIAA1549L ETNK1 RSBN1L TMEM268 ELL2 TRIM11 NKAP STAT2 RNF214 UBE3B UTP14C UBFD1 ETV7 PDSS2 MIMS1 ICAM1 FBXO46 SLC25A46 CARS2 REST GADD45B SAPCD1 FERRY3 TMEM201 SH3TC1 SMO METTL21A AHCYL1 UBTF ERLIN2 TBC1D10A SOWAHD PER2 TXNL4B TBC1D22B PRR29 CCDC117 SQOR OXLD1 ATR STX17 AZIN1 GYG1 WSB1 IRF2BPL RRP9 WFS1 ISG20 MYLIP ZNF318 ARHGEF6 STRADA PARP12 SARAF MAP2K3 CCDC86 AMMECR1L NDC1 CHST12 CLN8 USO1 ARHGEF38 ACAP1 TFG ZNF275 ADO PTPN9 COA7 TMX3 RINT1 RETREG2 WEE1 RNF31 DNAH8 FANCM CLK2 MICA C2 KIF18B QKI TRAFD1 UCK2 EDRF1 MCL1 BTN2A1 KBTBD2 SETD1B TMEM123 REV1 FILIP1 EHBP1 MRPS25 KRTCAP3 SMG7 ZNF75D TLR10 CIC TREX1 ABCD2 KCNJ11 RAB3A TNFAIP1 PELI3 SLC46A1 GTF2B USP18 KCTD7 TAP1 KCTD18 SPATA31H1 IRF1 CLEC2B LMNB2 POFUT2 PCMTD1 EPB41L5 LRRC56 PDHX RNF24 PGAM5 FAM199X MVK DIP2A C3orf38 PPP1R10 MGAT3 WDR82 GRIA3 SQLE ZFYVE27 ZCCHC2 CLDND1 MIER1 CASP4 KIAA0513 GCLM C19orf44 PITPNB FAM43A SRPRB GLS MX1 MMGT1 SASH3 CCDC69 GEN1 SLC7A8 ZNF324 ZNF562 RANGAP1 ATG3 HDAC6 LDLR PHF11 XPO4 PLA2G6 MT2A ACTMAP PGRMC2 PATL2 WDR89 PLA2G15 MICB NFKB1 CALHM2 TIGD6 IFITM3 PIK3CG LNPEP RBMXL1 ALG11 AP2B1 SAMD9L MED25 GNG10 BLZF1 VAMP1 DUSP5 TET3 SPTSSA ADPRS TRIM44 NANP NXT2 COX19 PARP9 IKBIP ZNF232 SECTM1 UBR1 ZBTB2 JAK3 DUSP10 STK38L SLC38A1 TSLIG3A ZBTB11 USP25 SHFL DOCK8 TSG101 POGZ NUDCD2 MRPL44 SOX4 GALNT3 GRIP1 PCYT1A CARNMT1 ADAM17 ZNF770 BRWD3 C17orf67 KHDRBS1 EBAG9 CILK1 ZSCAN16 ACP2 EXTL2 ARL10 BLNK ARMC6 ASB1 MOB1A LIX1 VSIR STAT1 NCLN ZNF613 TRMT10C PRRT2 RCBTB2 FLOT1 TTC9 ZNF846 DDX60L LETM1 GSR HARS1 SPG11 ZNF749 DHX15 RNF44 NAB2 REPIN1 SLC2A9 SLC35F2 LY6E GPM6B ZNF850 ZNF786 GMEB2 CCDC71L AFMID ATF3 SMAD5 POLR1E PPP2R5E INTS6 MCOLN2 NMI IL1RAP FBXW7 DNAAF2 ATRN CCDC32 TRIB1 EVI2B NAPB ITPRIP DCAF13 PI4K2B LETM2 TRIM22 SLC66A1 ITGAL DNAJC21 SEMA6A PHRF1 BIRC3 HYCC1 TOB2 RBM12B PTDSS1 CDCP1 ANKRD10 FGD2 HTATSF1 NSUN6 TRPC4AP ARK2N OGA SEMA4B TMEM106B ZNF83 UNC119 OAS2 SETD6 ZNF267 PSMB9 MAT2A CEP43 PRPSAP1 IFNAR2 MFHAS1 MXD3 KLLN MRPS27 KIN FEM1C SNX25 KCTD1 CCNT2 GBP3 GSDMB CDKL1 ARHGEF39 CASK MRPL17 HMCES ZNF121 CDC73 WASHC4 CACNA1I GFOD2 RBM4B RAD17 ZNF273 CCND3 NCEH1 RAB11A KCND1 FRRS1 UNKL KLHL8 SLCO4A1 TNFRSF1B DTX4 IL4R B3GNT7 CSF1 IFI44L LRRK1 PPARGC1B SKIL RNF19B DENND2B MGAT1 TMEM250 CORO1C RNF7 CYTIP CD300A MIEF1
Column: JEM_20220094_TableS1.xls-P5_IFNvsNS_FDR0_05_ann-Lists_of_459_differentially_expressed_genes_DEG_between_IFN-a_and_non-stimulated_samples_FDR_0_05_fold-change_2_in_P5

Paper: PMC9472563 (part 2 of 3)
